Paper: PMC11674433
Source: Rummagene, which extracts columns of genes from supplementary tables. Genes are given as human symbols even where the study used another organism, and not in the table's order.

Column: mmc1.pdf-0-Unnamed_0
Genes (6): CD86 NOS2 ARG1 CD80 CD68 S100A8
